Gene lists read by software from the paper's tables and supplementary files (Rummagene). Names were converted to human gene symbols, whatever the organism studied; row order is not kept.

Genes (6): IGFBP5 IGFBP7 IGFBP1 IGFBP6 IGFBP4 IGFBP3
Column: nutrients-13-04333.nxml--Parameters
Caption: in the expressions of IGF or IGFBP genes between the pre-HSCT and post-HSCT groups (**Table 7**)  Gene expression differences between the pre-HSCT and post-HSCT group (log2 mean ± standard deviation), representing the recorded signal intensity of the probesIGF-1IGF-2IGFBP-1IGFBP-2IGFBP-3IGFBP-4IGFBP-5IGFBP-6IGFBP-7

Paper: PMC8709367
